Paper: PMC7590267
Gene lists read by software from the paper's tables and supplementary files (Rummagene). Names were converted to human gene symbols, whatever the organism studied; row order is not kept.

Column: FSN3-8-5340.nxml--Genotype_No
Caption: 4 rows, with 75 cm distance from each other. The seeds were planted with **1**  Names and code of maize varieties studied in the experimentG1G2G3G4G5G6
Genes (5): BAG6 C6orf47 CLIC1 GPANK1 PRB3
